Paper: PMC7265502
Source: Rummagene, which extracts columns of genes from supplementary tables. Genes are given as human symbols even where the study used another organism, and not in the table's order.

Column: 41467_2020_16264_MOESM3_ESM.xlsx-Figure_1d-Feature
Genes (54): CD68 TOP2A CCL3 MKI67 SELE PRC1 CXCL12 CDKN3 A2M ETS2 TGFBI PDLIM7 IL1B SPON2 ITGB1 CD34 RGS5 MMP11 IGFBP6 CDC20 MCAM UBE2C CCL4 ACTA2 C1R CENPF ABCC9 CENPA COXFA4L2 CDK1 LYZ PLA2G2A CFD TM4SF1 STC1 PECAM1 CD93 MMP14 ESAM ACKR1 PDPN CXCL14 CD163 NOTCH3 PLVAP C3 KCNJ8 CCN5 C1S S100A10 FCGR2A GJA4 FABP5 HLA-DRA

Column: 41467_2020_16264_MOESM3_ESM.xlsx-Figure_2a-Feature
Genes (36): CCL28 SPON2 CXCL12 C1S C3 UBE2C CCL4 CD68 HLA-DRA IL6 CENPF PDLIM7 CDC20 ACTA2 LYZ CXCL6 CDK1 MMP14 FCGR2A TOP2A PDPN CDKN3 CD163 CCL2 MMP11 ITGB1 MKI67 FABP5 PRC1 PLA2G2A CXCL14 CENPA IL1B TGFBI CCL3 C1R

Column: 41467_2020_16264_MOESM3_ESM.xlsx-Figure_2d-Unnamed_0
Genes (147): TUBB2A TNFRSF12A SRP19 IMP4 SDC4 TMSB4X MTHFD2 HEXIM1 GLRX2 PIGT C1QTNF3 H2AZ1 BNIP3 ACKR3 CCN1 COL5A1 GPX8 DDIT4 THBS2 HSPH1 CDC42EP2 ATP1B3 FHL2 TEX30 SERPING1 CADM1 EIF1 SCRG1 CRYAB UTP3 PNRC2 COL5A3 PHLDA2 KLF4 EIF1AY NOP58 TUBB4B SELENOT TM4SF1 H3-3B SPHK1 HTRA1 TMEM70 EIF5A SAFB2 HAS2 MGST1 MYOC RGS3 UQCRFS1 WTAP PSMB1 IGF1 TIMP3 RANBP1 ZNF106 TMEM230 TMED5 PFKFB3 PDLIM3 TXNL1 ECM1 TPI1 ILF2 RRP1 STK17A POLR3G DDX18 RARRES1 SBDS CAV1 GNL2 GTF2B SOCS3 ANKRD28 LRRC59 NFIB PRSS23 NMB ST3GAL1 HNRNPH1 AP1S2 SNRPB FGF7 HLA-E EMP2 NUDC CREB5 TSHZ2 ANGPTL1 CCT4 CD59 NOP56 CFH PRELP ARL4D PDLIM1 SELENOK UAP1 CHMP4B P4HA3 LIF RRBP1 NUCLEOLIN SH3BGRL3 UBE2S ICAM1 ABI3BP KPNA2 RBM8A FKBP4 CNTN1 NEDD9 SNED1 CHORDC1 MFAP4 DUSP6 GSN WDR74 CST3 CRTAC1 NFKBIA DPT CLEC2B IGFBP6 SLC3A2 SNRPA1 THAP2 TFPI2 LRP1 ATP6V1G1 BDKRB1 DNAJB4 PMAIP1 PTGDS NR1D1 CCT6A DRAM1 NCOA7 HSPA5 CXCL3 NFKB1 EIF4A3 KDELR2 NFE2L2 LDHA ACTG1

Column: 41467_2020_16264_MOESM3_ESM.xlsx-Figure_2d-gene
Genes (165): LIF PFKFB3 AP1S2 ST3GAL1 PRELP SNRPA1 CHORDC1 SNRPB NR1D1 GNL2 PIGT EIF4A3 TNFAIP2 SNED1 VASN ILF2 CNTN1 HTRA1 H2AZ1 SBDS WTAP GSN SPHK1 CCT4 PHLDA2 TIMP3 ECM1 HEXIM1 IL32 DNAJB4 KDELR2 TMEM70 PMAIP1 MT-ND4L ASPN RARRES1 HAS2 BNIP3 ARL4D CFH CADM1 ALDOA CDC42EP2 TUBB2A TMED5 NUDC SELENOK TEX30 HNRNPH1 UBE2S UAP1 IGFBP6 CAV1 LRP1 NFKBIA C3 ACKR3 COL5A3 CCT6A PRSS23 FHL2 HSPA5 ANKRD28 EIF1 UTP3 LDHA ANGPTL1 CRYAB PDLIM1 THAP2 CXCL3 TIMP1 UQCRFS1 PSMB1 RGS3 SOCS3 SAFB2 KPNA2 NUCLEOLIN CRTAC1 HLA-E TFPI2 NFKB1 NEDD9 SELENOT IGF1 NOP58 IMP4 EMP2 CREB5 KLF4 SDC4 CCN1 ATP1B3 MYOC MTHFD2 RRBP1 DUSP6 EIF5A HSPH1 MGST1 RANBP1 TNFRSF12A NOP56 WDR74 SELENOP LRRC59 TUBB4B CLU COL5A1 FOSL1 GPX8 ABI3BP MFAP5 SLC39A14 FGF7 TNC NFIB ICAM1 SRP19 PTGDS FKBP4 TPI1 ZNF106 SCRG1 EIF1AY ATP6V1G1 DDIT4 PLA2G2A DRAM1 CHMP4B BDKRB1 SLC3A2 TMSB4X THBS2 GTF2B RRP1 SH3BGRL3 TM4SF1 TXNL1 TSHZ2 H3-3B PDLIM3 RBM8A DPT NMB NCOA7 TMEM230 ACTG1 RASD1 STK17A MFAP4 CST3 PNRC2 LGALS3BP CD59 SERPING1 DDX18 GLRX2 NFE2L2 C1QTNF3 CLEC2B P4HA3 HILPDA NINJ1

Column: 41467_2020_16264_MOESM3_ESM.xlsx-Figure_3b-Feature
Genes (60): TPM2 COL4A1 STC1 TGFBI CD74 DCN HTRA1 SELE NDRG1 CENPF IGFBP6 TNC PTTG1 HLA-DRA H2AZ1 NUSAP1 NOTCH3 CALCRL SFRP4 BIRC5 CCN5 MT1X FN1 LGALS1 HLA-DPA1 CFD HLA-DQA1 CXCL14 HMGB2 PLVAP HLA-DRB1 ACKR1 GJA4 COXFA4L2 TM4SF1 HLA-DPB1 UBE2C PECAM1 ACTA2 STMN1 CCL3 POSTN COL18A1 CLU PRG4 CLDN5 CENPW LRRC17 IL1B CDKN3 CXCL8 COL4A2 RGS5 SPON2 PLA2G2A FABP5 SLN IFI27 CCL4 COMP

Column: 41467_2020_16264_MOESM3_ESM.xlsx-Sup_Fig_5c-Feature
Genes (9): MMP11 ACTA2 IL11 LRRC17 MMP14 CD82 MAFB FABP5 SPON2

Column: 41467_2020_16264_MOESM3_ESM.xlsx-Sup_Fig_6a-Feature
Genes (55): PLA2G2A IGFBP6 CCDC80 PLTP CXCL14 OGN CDKN2A LRRC17 NNMT THBS4 SERINC5 SOD2 TGFBI TNFAIP2 TPPP3 IL11 IRF1 GADD45A NCOR2 C1R CASP3 SFRP2 ID3 FNDC1 TNFSF4 SORBS2 HEY2 ID1 COL11A1 MMP11 SERPINE2 NKAIN4 MAFB TNFAIP8 ICAM1 C1S TREM1 FABP5 EFEMP1 SFRP4 EDNRA CST3 ABI3BP MMP14 TM4SF1 CXCL2 CAPS COMP COL7A1 PRELP CAV1 CCN5 IGF1 MFAP5 ACTA2
